Paper: PMC8962515
Gene lists read by software from the paper's tables and supplementary files (Rummagene). Names were converted to human gene symbols, whatever the organism studied; row order is not kept.

Column: 12920_2022_Article_1221.nxml--Gene
Caption: effect is standardized, and the results before and after standardization are shown in Fig. **2**  The DEGs of merged data set with the use of criteria of adjust P value < 0.05 and |logFC|≥ 2XISTEIF1AYRPS4Y1USP9YKDM5DDDX3YLOC285556NPPATSIXHBB
Genes (7): USP9Y HBB DDX3Y EIF1AY KDM5D NPPA RPS4Y1
